Paper: PMC3091738
Gene lists read by software from the paper's tables and supplementary files (Rummagene). Names were converted to human gene symbols, whatever the organism studied; row order is not kept.

Column: 1471-2164-11-593-S7.DOC-0-Gene_or_EST
Caption: CNVRs were quantified using the Taqman chemistry in an ABI PRISM® **7**  Additional file 7Table S5. Primers and probes used in quantitative PCR validation  Click here for file
Genes (5): GCG, INSC, NMBR, SLC16A7, SOX14

Column: 1471-2164-11-593-S2.XLS-Sheet1-Associated_Gene_Name
Caption: rRNA, two snoRNA and nine snRNA were annotated within the 49 CNVRs (Additional file **2**)  Additional file 2Table S2. Gene annotation within the CNVRs retrieved from the Ensembl Genes 57 Database using the Biomart software  Click here for file
Genes (90): ABHD4, ACAA2, AK3, BCL6, BRD10, CALCA, CALHM4, CALHM5, CALHM6, CARF, CCDC102B, CCNC, CD274, CDC37L1, CLDN18, CNBD1, COL10A1, COQ3, DAD1, DMAC1, DMRT1, DMRT2, DSE, ENTREP1, ERMP1, FAM117B, FAXC, FBXL4, FHL5, FRK, FUT8, FUT9, FXN, GLDC, GPR63, GRIK2, ICA1L, IL33, INSC, INSL6, JAK2, KANK1, KCNV2, KIT, KLHL32, LGSN, MANEA, MCHR2, MLANA, NDUFAF4, NMBR, NT5DC1, PABIR1, PDCD10, PDCD1LG2, PDE3B, PGM5, PLGRKT, PLPP6, PNISR, POU3F2, PRDM13, PTPRD, PUM3, RANBP6, RASGEF1A, RCL1, RFX3, RIC1, RWDD1, RYR2, SERPINI1, SIM1, SLC16A7, SLC1A1, SLC35F1, SLITRK6, SMARCA2, SOX14, SPATA6L, TJP2, TMEM252, TMX3, TRAPPC3L, TRHDE, UFL1, UHRF2, USP45, WDR12, ZP4
